Paper: PMC13781597
Gene lists read by software from the paper's tables and supplementary files (Rummagene). Names were converted to human gene symbols, whatever the organism studied; row order is not kept.

Column: mmc3.xlsx-Supplementary_Table_3_2-Table_S2_Differentially_expressed_genes_response_upon_LSD1_inhibition_padj_0_05_related_to_Figure_3B
Genes (899): TCOF1 LPIN1 APLP1 DLC1 PALLD TNFRSF12A HS6ST1 ARRDC3 IRAK4 PA2G4 PTMA CPNE8 ATP10D APOE PRSS23 TMEM106B AEN SMC1A POLA2 CADM3 THBS1 QPRT SKIDA1 HDAC5 ALDH6A1 LGR6 TSC1 GPC4 EIF4G1 CCNE1 IKBIP ODC1 IRS1 COMMD8 PRCP ITPRID2 TRIM9 MMP16 GRIA1 RGS5 MYL6 SHCBP1 LRRC17 TOP2A BAALC CD46 SIRT2 SAFB SFXN5 GPC1 FLNC MYO15B OSBP2 CLCN5 RNASEH2A GNS PTPRD PKM IDI1 FADS3 ADAM22 TUBB4B PODXL2 BOK E2F1 ATOSA CDK2 ITGA6 CFL1 CCN1 VIM MARK1 MT-CO3 HSPB1 PPFIA4 TMPO EXTL3 ADAMTS6 COL5A1 PPP1R3C MACROH2A2 CNIH2 SSRP1 ARID5B CTDSPL CRB2 SH3GL1 PCDH18 NCAPD3 EIF5A DIP2B SPC25 AQP4 RRM1 LRRC58 SDC2 PMP2 TCEAL4 APC PFN2 HSD17B12 VASN MYH9 GINS1 PHYH GTSE1 CHEK1 GALNT17 CKB HMGCR HSPG2 FLRT3 VPS13C SOCS3 RACK1 SERPINE1 ROBO2 NCAPG2 TCP1 BRI3 ANKRD12 SCG2 KCTD12 SEMA5A TRPS1 SYNM CCT5 CAT OGDHL RUFY3 TIMELESS SRRT CTPS1 BCAN AMOTL1 CPT1A TTYH3 MCM7 S1PR3 RAP2A PEG10 TMBIM1 RGS6 ARL2BP TPX2 HNRNPA0 MFSD2A ATAD2 ARHGAP12 HIRIP3 COTL1 GRIK3 NCAPD2 TMED9 OXCT1 LSAMP SCD UAP1L1 GALNT18 CCT3 PIKFYVE LMNA WASHC2A RPS6KA2 TXNDC16 CALD1 DDIAS VXN NOP56 ACSL3 MCM6 ATF3 BZW1 MPPED2 CCN2 HMGCS1 STON1 ZSWIM8 EPHA3 PLK1 MEST NTN1 RASA3 SLC26A11 FZD1 SNN GFPT2 NCOA5 CADM1 ZEB1 ARAP1 PAQR8 MANBA RANBP1 RBMX TOMM40 DOCK11 NXN COL26A1 ST3GAL5 ATP6V0A1 PAG1 SETD3 WBP11 H1-10 FUS SLIT2 CLSPN PER3 GAD1 CENPV LAMTOR3 CHODL DPYSL3 DAZAP2 DYNC2I2 ZNF436 DBN1 CSRP2 LONRF1 EZR ABTB2 RHOB PTBP1 TUBB6 ZKSCAN1 CCL2 STARD4 KLHDC8A RHOC UBE2S PLXNC1 THBS4 PRUNE2 ORC1 MYOF HMGB2 MARCHF8 NUP62 AMER2 WEE1 KIF18B FREM2 PPM1G MAP3K21 MAP3K8 NOLC1 ATP6V1A FOXJ1 FADS1 LIG1 CENPU HEXB ARHGEF4 FCGRT SLC25A20 HNRNPD BDNF UST RAB7A LSM4 TTYH1 NUCLEOLIN FRRS1L PSAT1 PIMREG CERT1 SNRPA1 ATP6V1C1 GLMP RCBTB1 PDGFRA CDC25A CA12 LPCAT1 TRA2B ACACB NRG1 IRF2BPL ARPC4 CCDC9B DNASE2 ZYX PARD3 DPYSL4 MPC1 EIF3L IFI35 ATP6V0E1 RFC4 USP32 COLGALT2 VGF KLF10 FTL PMP22 GRIA4 NRGN TNS3 FLCN FEN1 FLNA METRN VPS8 RRM2 SRSF3 SCARB2 MACROH2A1 RIPOR2 PYCR1 CHST10 DOCK4 CD151 UNC5D AJUBA EXO1 CLCN7 ABLIM1 YWHAQ NFIC FGF1 PRC1 VANGL2 MRTO4 AGT MTHFD1 PLPP2 MYO10 OLFM1 NDC80 MYBL2 LEMD1 ISM2 ACSS2 SEC14L2 ATP6V1E1 SNX2 CACNG8 WWC1 RCAN1 DHFR GALC SELENBP1 TPM1 NES NCAPH2 TK1 HMGA1 TCEAL9 HBEGF SLC38A7 ATAD3A PHLDB1 ANXA1 INA SERBP1 CHAF1B ADRM1 CCNE2 CALCOCO1 WBP2 SORBS2 CCNG1 MSRB3 GASK1B NUP155 DRAXIN INCENP BMPR1A DDAH1 RMI2 PRELID1 SLC6A1 NFIX RPA2 MYADM BCAR1 RFWD3 RECQL4 SLC22A23 SMPD4 DBNDD1 TFPI2 LACTB2 LMNB1 MOSPD2 ESCO2 HRK DIRAS2 KIF22 SCARA3 ARMCX1 MAP2 SYDE1 HPCAL4 SMC3 TGFBR2 SLC4A10 LRP4 FOXM1 LAMA4 NCAPH ZMAT1 GNB2 PDZD4 RFC3 EMP1 LYNX1 DHCR24 ZNF827 MCM3 DTL SMIM14 DNM1 PRNP PTPRZ1 RHOJ LIFR GALNT16 ASNS SCPEP1 LSS PTGDS RENBP PAICS FNBP1 NEDD9 DCT EIF4B ANP32B SMC2 PLA2G6 GRIA3 SNX13 TRIM28 MCAM INSIG1 LRRC59 CSE1L THBS2 RRAGC NEBL LPIN2 MAP3K1 KIF21A NHS HOOK2 PLAT OSTM1 POLE3 SUCLG1 DPYSL5 NABP2 UNC5C RAB3GAP2 PFN1 AHRR MYO1C ACTG1 COL11A1 CD9 ACOT7 SERINC2 GSN RAI14 ARF1 EPN1 IGSF9B U2AF2 SNRPB ARHGAP19 GDI1 PSMC3 CRISPLD1 RFC2 KCNJ2 ARHGAP31 CRIP2 MELK MCTP1 CTXND1 CHD3 SRM TMT1A CENPA JAM2 NACC2 POLA1 TMEM135 CDC42EP1 MCM2 SCAF1 CDHR1 H2AX JUN PTTG1IP RUVBL1 BUB1B RAN SGTA PRPF19 TCEAL7 UPF1 CHST11 PLK2 RNF213 MCM5 FBXO32 HDGF CEP55 GLI2 CHAF1A AFF3 NPNT SAMD1 METRNL METTL9 FUBP1 CRB1 RAD54L WLS PTK2B SPC24 WDR1 KIFAP3 KIF26B SV2A HJURP AMOTL2 KPNB1 LHFPL3 HNRNPAB TRIB3 PTPRG MALT1 CDS2 FUT9 REEP2 MSI1 PODXL MVD SRF EFNB1 PTX3 ELOVL6 LRATD2 ENO1 ARF6 DTYMK PCDH15 SEMA6D USP1 STIL AURKB TAGLN PCBP4 EDNRB RBM3 BLOC1S6 ADAMTS15 SAT1 NUPR1 DKC1 EPB41L4B NUAK2 TMTC1 NEO1 GPR158 CDT1 ENG BMP7 NECTIN2 ATOH8 MAD2L1 FHL2 WNK4 ENO2 IER5 EPHB2 PDLIM1 IGSF8 IGFBP2 POLR2L RPL35 WDR76 TF SACK1D UBE2T ACSL4 VAT1 STIM2 CNTNAP2 PPP4R1 FGFR3 CDK1 FBN2 KAT2B FBLN2 TNC NRN1 PHLPP1 NUTF2 TLN2 GPR155 ARHGEF6 KPNA2 EFNB2 TUBA1B ZNF423 CD44 FGD6 B4GALT5 FSTL1 CRTAP NUDT1 REV3L TNFRSF11B SERPINH1 CLDN1 GINS4 SORL1 GNPDA1 CCNA2 GM2A CDCA7L GRWD1 FAM107A CKAP2L LIMCH1 SLC12A2 ST8SIA3 HNRNPU ADGRV1 RPA1 KCNJ10 IGFBP3 TPP1 KCNA2 SLC4A4 CDC37 MYO1B C1orf21 TPM3 KIF1C GLCCI1 LPCAT2 HM13 RRAGD FADS2 WDR19 EFEMP2 SPART NDRG4 PIK3R3 C1QBP MCM10 VCL DLL1 SND1 ACTN2 CSTB ERBB3 RALA EHD4 SLC36A1 WASHC2C MTHFR GLG1 HNRNPM HMOX1 EIF3B TYMS CBX2 PRXL2A WASHC4 SESN3 EPHB1 MKI67 HSPD1 PASK NTM SHC2 TCF3 HSD17B14 SQSTM1 NT5DC2 BAZ2B PNPLA3 TPT1 SUPT16H TCN2 HEG1 KIRREL1 RLBP1 LMO2 HS1BP3 PLEKHA7 ETV5 CPNE5 GPRC5B CCT6A WASHC5 CLSTN1 LIPA LGALS3 ITGB8 CAV2 SPG21 SEMA5B BAIAP3 GALNT10 SDC1 SAT2 MYH10 FNIP1 MEGF10 SERINC3 ILF2 E2F7 RAI1 KCTD10 SURF6 SF3A2 CERS4 CDCA5 CNN3 RIMS4 NWD2 AGPAT4 SLC25A18 LAMP2 STRN4 MSMO1 NASP POLQ MED22 IGF2R MCM4 KIF3A CENPX SHROOM3 MMP15 NSG1 PSMC3IP ANXA2 EPB41L3 TAOK3 ABCD2 NOVA1 SLC17A5 SDCBP CSPG5 DSG2 ALDH3A2 NRP2 MMP2 CNN2 CDC6 KLHL24 IMMP2L SNTB1 CABLES1 IRAG1 P3H2 KIF20A RARA TARDBP RHOBTB3 NAGLU FANCD2 LDLRAD3 ACTA2 STIP1 KANK2 TOM1L2 ABHD2 CDH24 ZWINT ALYREF ACTN1 SIPA1L2 ALDOC PLXNB2 LMNB2 CLCN6 ENPP2 ATP2B1 PRMT5 RAB3IL1 TACC3 TMOD2 UBE2M NCAPG FA2H CKAP4 ZNF521 PARP1 PHKA1 TRAM2 NCOR2 TMEM98 FAM171B MRPL3 IDH2 ENAH MCM8 PPP1R14B HMGN2 SYNJ2 CCNF ZNF503 BIRC5 RAB29 TPGS2 KLF16 RASEF ARHGAP21 LRP2 ALK HNRNPUL1 TBC1D1 PGAM1 DYNLL2 NCR3LG1 CDC45 CAVIN1 ISCA1 SLC25A36 ASF1B RFC5 PAQR4 SLC38A2 GINS2 AMOT CHL1 POLR1E CACNA1G SCARB1 ACTB PIK3C2A H3-3A PEPD FOSL2 TRIP13 GSTP1 PITPNC1 UBE2C VEGFA ATP6V1B2 ADAM33 TLR4 EIF3CL DNMT1 FKBP4 ACTN4 PCNA WDR91 BASP1 ADCYAP1R1 LOXL2 RNF157 PLLP HAP1 TFDP1 ICA1 PLA2G3 RBM14 GLUL RAC3 VPS41 TPM4 DUSP6 FDPS MTSS1 OLFM2 NUDC PRXL2B MIDN RALGAPA2 FASN NPC2 KHSRP AZIN1 RNF145 UBR7 TPCN1 AFAP1 SC5D SLC2A1 UBE2I PIK3IP1 NR1D2 SEZ6L CACNB4 HSPA8 SEZ6 PLAAT3 KIF2C IDH1

Column: mmc3.xlsx-Supplementary_Table_3_2-Unnamed_1
Genes (898): GRWD1 RBM3 LIPA LACTB2 PAG1 VEGFA SAT2 TMBIM1 EPB41L3 PAQR8 TYMS RASEF GALNT17 TPP1 DOCK4 CLCN6 ACSS2 WWC1 LGALS3 ABLIM1 FOXM1 TUBB4B WASHC4 NCAPG2 ABCD2 GALNT10 SURF6 PPM1G APOE CCT5 CENPX TUBA1B CALD1 BCAN MAP3K1 ATP6V1B2 PTPRG ATP6V1C1 FBXO32 CHODL CCL2 CKAP4 QPRT GRIK3 GLG1 PHKA1 MSRB3 SEC14L2 RIMS4 NES LPIN2 APC ADCYAP1R1 HNRNPUL1 GLMP PLLP CDC37 PLA2G6 TFDP1 LOXL2 JUN MEST CEP55 CRISPLD1 BDNF PCBP4 DPYSL4 SH3GL1 NCOR2 MYADM ACACB PLXNC1 CLSTN1 PTTG1IP WEE1 NUP155 WLS SYNJ2 GDI1 CAV2 TGFBR2 NABP2 BMP7 GPRC5B RALGAPA2 LIG1 TMED9 PRELID1 POLE3 DTL GPR158 PLK1 PHLPP1 CDH24 MYBL2 PRPF19 SPG21 PMP2 WBP2 KCTD12 SMC2 UBR7 DTYMK IDH1 ACTN1 RARA ENPP2 GINS1 STIM2 LEMD1 ATAD3A WDR1 ASF1B NCAPD2 SEMA5A RFC4 ATF3 SERINC2 MELK SORBS2 WDR76 FADS3 SC5D SPC25 PLPP2 SRRT TRIB3 GPR155 PRC1 MCM3 ARRDC3 DLL1 EIF3L SNRPA1 HSPB1 SQSTM1 CSTB DDIAS CHAF1A GRIA4 PIK3R3 TXNDC16 LAMA4 SLC26A11 ZKSCAN1 PA2G4 SDCBP PGAM1 ASNS PARD3 NUDT1 CDK1 NRN1 RENBP CSE1L KLHL24 LGR6 ATP2B1 REV3L PARP1 RNASEH2A ZSWIM8 TMT1A FNBP1 LMO2 DIRAS2 PEPD MCM10 LPCAT1 FGD6 FAM171B MYO1C LMNB2 MYH9 PRNP MCM5 FREM2 COL26A1 SV2A ENG IKBIP EPHB1 LRATD2 SOCS3 ACTN4 MMP2 VPS13C TNFRSF12A RUVBL1 HMGA1 ATOSA CD46 FDPS SAFB PFN2 NFIC ENAH CDCA7L ADAM33 ANXA1 RHOB EHD4 CD151 RANBP1 SF3A2 ARHGAP21 ST8SIA3 TARDBP SHROOM3 VAT1 VASN VANGL2 IRS1 KIF3A APLP1 SLC36A1 SCPEP1 MYOF HRK MVD NCAPH2 EPB41L4B ITGB8 CERS4 AQP4 GINS2 CKB SLC12A2 MIDN ARPC4 B4GALT5 HMGN2 SLC38A2 SRSF3 NECTIN2 CLCN7 NPC2 SESN3 GLCCI1 INCENP EXTL3 CFL1 FLRT3 RMI2 ILF2 SEZ6 FA2H DOCK11 FTL KCNA2 PITPNC1 BMPR1A MCM2 MTSS1 ZNF521 LSM4 ARAP1 IRAK4 CHD3 LAMTOR3 LPCAT2 TACC3 PPP1R3C BAZ2B CHST11 LRRC17 SCAF1 KIF18B MARK1 KLF16 PPFIA4 COMMD8 VPS41 PLK2 THBS1 ST3GAL5 CDS2 DHFR ATAD2 FGF1 TRIP13 TPX2 AMER2 MAP3K8 IGSF8 PRXL2A UBE2I ATP6V1E1 IFI35 RALA FASN TPT1 RAP2A SCG2 ALDH6A1 NASP BASP1 DYNC2I2 PPP4R1 AGPAT4 NCAPG SCARA3 LIMCH1 ADRM1 UNC5C TAOK3 ANP32B TUBB6 PNPLA3 LRRC58 CDK2 DBNDD1 EZR HMGB2 RAB7A ARID5B CALCOCO1 DKC1 POLA2 SCARB1 ZYX ALDOC MALT1 PMP22 BIRC5 KPNA2 HNRNPM ARF1 UBE2S RBM14 VIM SLC6A1 TMTC1 CCT3 NHS HNRNPA0 ZEB1 SEMA6D DHCR24 GALNT16 HIRIP3 PDLIM1 ATP10D CENPU EXO1 SPC24 IGSF9B ITPRID2 MCM6 RCBTB1 SKIDA1 CAVIN1 ENO2 SELENBP1 NPNT HSPA8 RNF145 TOP2A SLIT2 CA12 LDLRAD3 SLC2A1 NDC80 DNASE2 LRP2 SERPINE1 HNRNPAB PTK2B HAP1 VCL DDAH1 SNX13 NR1D2 PLAT PCNA MFSD2A MARCHF8 PLXNB2 MAP3K21 RRM1 NT5DC2 ISM2 DCT TCEAL9 RAB3IL1 CHST10 WASHC2C LSAMP NOVA1 CD44 CACNA1G NRP2 SLC25A18 METRNL NCAPD3 MMP16 RAB3GAP2 CACNG8 BOK GTSE1 MACROH2A2 MCAM KIRREL1 NEO1 PSMC3IP ELOVL6 PLAAT3 CSPG5 SNRPB ARMCX1 PIK3C2A MEGF10 SLC22A23 EIF5A GLUL ETV5 MYO10 MRPL3 ODC1 HS6ST1 SLC38A7 NDRG4 ARHGEF4 SCARB2 EDNRB HSPG2 TMPO TCF3 SUCLG1 PODXL2 PCDH15 TNC FUBP1 LONRF1 RRM2 ALDH3A2 FUS RHOBTB3 LRP4 S1PR3 GNS KLF10 ORC1 UBE2M ATP6V0E1 VGF CPNE8 HNRNPU SLC4A10 WNK4 PSAT1 NAGLU PASK KIF22 MYL6 CLSPN SRF ROBO2 OSBP2 MED22 FLNA EIF3CL METTL9 CDC6 NWD2 FCGRT LMNB1 RACK1 GASK1B CDT1 TLN2 SPART IER5 KCNJ2 BAIAP3 ARF6 CTPS1 RGS6 NUCLEOLIN KHSRP KAT2B IRF2BPL PIK3IP1 SNTB1 NEDD9 CCN2 SIPA1L2 H3-3A CHAF1B CDC45 MAP2 TMEM98 CNN2 STIL TPGS2 TPM4 INA PRCP HDAC5 ABHD2 METRN RECQL4 PSMC3 CNIH2 SSRP1 PLEKHA7 SRM HJURP ARHGAP19 DNMT1 RFC2 ESCO2 ALYREF FBLN2 RHOJ NSG1 CRB2 CENPA CCNG1 HNRNPD E2F1 SYDE1 SEMA5B NACC2 FUT9 NOP56 DPYSL5 MMP15 KLHDC8A SNN DUSP6 KIF21A CCT6A ENO1 EFEMP2 CAT ATP6V1A MCM4 TMOD2 NTN1 SEZ6L THBS2 CDC25A THBS4 AZIN1 MPC1 COL11A1 GAD1 C1QBP E2F7 AJUBA DLC1 PDGFRA PRMT5 CERT1 BCAR1 EPHA3 TAGLN CADM3 RIPOR2 CCDC9B PYCR1 GM2A ERBB3 GALNT18 PLA2G3 ADAM22 TIMELESS LMNA FZD1 AMOTL1 CCNA2 HS1BP3 FOSL2 FLNC KIF1C KCTD10 CLDN1 WDR91 EIF4G1 PTBP1 MPPED2 NCOA5 TRPS1 RRAGD TRA2B CPNE5 RASA3 RFC3 PRXL2B ACTN2 TNS3 WBP11 ALK IRAG1 POLQ PFN1 OLFM2 PTMA RPS6KA2 KIF2C FADS1 YWHAQ AEN REEP2 INSIG1 RFC5 HMGCS1 TOMM40 TPCN1 TRIM9 CDHR1 UBE2C IGF2R LSS RAB29 TF PALLD NEBL BZW1 RNF157 SMPD4 U2AF2 CLCN5 NOLC1 EIF3B PPP1R14B CCNE2 SMC3 HDGF CBX2 ZMAT1 PER3 EIF4B HSD17B14 ATOH8 FKBP4 RPL35 GRIA3 GFPT2 TBC1D1 SDC2 AURKB MSI1 CDCA5 UBE2T GALC SLC25A36 ARL2BP POLA1 PKM OGDHL JAM2 AHRR FBN2 ARHGEF6 FEN1 FAM107A SERINC3 SLC25A20 FRRS1L CRTAP SYNM PRUNE2 HBEGF USP32 NUDC RGS5 EFNB2 MACROH2A1 LAMP2 PHLDB1 MCM7 RAN CENPV LRRC59 SERBP1 PRSS23 RPA1 STRN4 TSC1 CNN3 HSPD1 CCNE1 RPA2 ZNF503 ADAMTS6 PAICS PCDH18 CTDSPL EFNB1 NTM CKAP2L LPIN1 HSD17B12 CPT1A ARHGAP31 IDH2 RFWD3 CTXND1 NCAPH MOSPD2 DRAXIN KCNJ10 MANBA GPC4 NRG1 TCP1 AGT UST ITGA6 ACTA2 PIMREG ARHGAP12 CABLES1 GINS4 ZNF423 SUPT16H AMOTL2 SHCBP1 TTYH3 RAI14 KANK2 ZWINT ANKRD12 ADAMTS15 RAI1 NUP62 SACK1D RHOC PTPRD ACSL4 HMGCR MYH10 TOM1L2 TFPI2 CCN1 WDR19 DNM1 ZNF436 USP1 CSRP2 FADS2 SNX2 RRAGC P3H2 AMOT NXN IMMP2L TCOF1 BUB1B KPNB1 BAALC ACTB PTX3 SERPINH1 HOOK2 SAMD1 LYNX1 LIFR MYO15B IGFBP2 TCEAL7 TPM3 RLBP1 MAD2L1 FLCN STON1 TRIM28 TMEM135 PTPRZ1 WASHC2A SMIM14 COLGALT2 GSTP1 FGFR3 SLC4A4 VXN EPN1 KIFAP3 CHL1 IDI1 MSMO1 RCAN1 MYO1B PEG10 SHC2 ICA1 TRAM2 DYNLL2 RNF213 NUAK2 POLR1E STIP1 VPS8 ACTG1 DPYSL3 SGTA HPCAL4 CACNB4 DIP2B H2AX PAQR4 MCM8 PDZD4 EMP1 STARD4 OLFM1 PHYH HMOX1 WASHC5 CDC42EP1 CRIP2 GPC1 CNTNAP2 HEXB DAZAP2 NFIX GNB2 SORL1 FSTL1 SIRT2 GLI2 NCR3LG1 LHFPL3 AFF3 SMC1A POLR2L MKI67 COL5A1 CRB1 CD9 TPM1 ATP6V0A1 FOXJ1 SDC1 SND1 DBN1 TTYH1 RAD54L FNIP1 MTHFR ACSL3 ADGRV1 NUPR1 ACOT7 EPHB2 GSN ANXA2 MCTP1 TLR4 GNPDA1 UPF1 DSG2 UAP1L1 RBMX BLOC1S6 SETD3 UNC5D SAT1 SCD HM13 OXCT1 TK1 TNFRSF11B MRTO4 HEG1 SLC17A5 TCEAL4 BRI3 TMEM106B GRIA1 TCN2 C1orf21 CHEK1 PODXL RAC3 CADM1 ZNF827 CCNF FHL2 SFXN5 ISCA1 KIF20A OSTM1 H1-10 RUFY3 NRGN MTHFD1 NUTF2 PIKFYVE COTL1 PTGDS IGFBP3 KIF26B FANCD2 AFAP1 ABTB2

Column: mmc4.pdf-0-CERS4
Genes (70): SPG21 ACSL6 HS1BP3 SCPEP1 COLGALT2 SLC38A2 SCRN3 HMGCS1 CAT NPNT SLC25A18 ALDH3A2 VMAC UNC5D PHYH VPS13C MAOA RAB29 FRRS1L DOCK4 ATP10D TCN2 NCR3LG1 SLC36A1 SAT1 KIF26B ABHD2 WDR91 OAT ZNF436 NELL2 CLCN6 SPRING1 ICA1 AQP4 GNS FADS1 ADCY8 TRPS1 THBS2 CACNA1G ELOVL6 EPHA3 TPP1 NUPR1 HMGCR LDLRAD3 SORL1 ARL2BP ENPP2 ZKSCAN1 MARK1 CTXND1 SEMA5A UAP1L1 GLG1 RAB3IL1 DCT GPR155 ZNF737 BAALC RRM2B PITPNC1 RCBTB1 PPP1R3C PPFIA4 PAQR8 CPT1A LPIN2 GRIA3

Column: mmc4.pdf-0-PPP4R1
Genes (72): ANXA1 PRSS23 CHAF1B CHEK1 BATF3 ARMC6 LPCAT2 MRPL3 TACC3 CDCA5 FANCD2 HBEGF HEG1 NCAPD2 AMOT WLS HNRNPM PLK1 PCBP4 DHFR ANXA2 FUBP1 SLIT2 TRA2B LATS2 TPM3 LRRC42 SDC2 NCAPH CCNE2 UBE2C EHD4 RCAN1 RAD54L FOSL2 PMP22 EPHB2 RIPOR2 CDC6 RRM2 POLR1E ILF2 MCM5 SPATA33 PAICS ADCY3 LAMA4 MCM10 SACK1D NUTF2 TCP1 GLI2 MACROH2A1 KPNA2 BUB1B CDK2 E2F1 MYL6 SHCBP1 PPM1D MCM4 JAM2 SORBS2 TPM1 RAI14 RGS5 ST18 STRN4 RBM14 CCNE1 CENPX NUP85

Column: mmc5.pdf-0-Unnamed_0
Genes (10): HNRNPK RCOR3 RCOR1 ZNF217 HDAC1 HDAC2 ZMYM2 HMG20B CTBP1 ZMYM3
